Paper: PMC7416628
Source: Rummagene, which extracts columns of genes from supplementary tables. Genes are given as human symbols even where the study used another organism, and not in the table's order.

Column: Supp_Table6.xlsx-AL1-Supplementary_Table_S6_PPI_networks_of_22_AMD_risk_genes_of_group_1a
Caption: 0.5” for the minimum required interaction score, and “all interactors of the 1st shell” (**Supplementary Table S6**)  Supplemental data
Genes (6): PLXNC1 TDRP GZMB TSPAN11 CD53 CMTM7

Column: Supp_Table6.xlsx-AL1-Unnamed_1
Caption: 0.5” for the minimum required interaction score, and “all interactors of the 1st shell” (**Supplementary Table S6**)  Supplemental data
Genes (34): PTAFR CD36 SMAGP CLDN19 CYBC1 SNAP25 CD33 ITGAL ITGAX CD300A PDC CD79A TRPM2 SLC11A1 SEMA7A ADAM8 CD37 ADTRP ITGA7 LILRB2 ITGAM IGLL5 CLEC7A ATP8B4 LAIR1 NKG7 PRF1 OLR1 C3AR1 KCNAB2 CLEC12A TMEM97 SLC7A14 CMTM6

Column: Supp_Table6.xlsx-AL2-Unnamed_1
Caption: 0.5” for the minimum required interaction score, and “all interactors of the 1st shell” (**Supplementary Table S6**)  Supplemental data
Genes (46): COL4A1 COL28A1 PLOD2 COL27A1 COL25A1 COL9A3 ITGB7 P3H2 COL9A2 COL4A3 COL22A1 COL20A1 ITGA10 ITGA1 ITGA3 P4HA2 FBLN2 COL11A1 LUM COL5A2 COL5A3 COL23A1 ITGA8 COL15A1 COL24A1 COL8A2 COL4A2 COL14A1 COL1A1 ITGA4 COL6A1 ITGA7 BCAN COL1A2 COL21A1 COL16A1 ADAMTSL4 ITGB5 COL6A2 COL3A1 ITGB8 CCN3 COL12A1 ITGA2 COL4A4 COL9A1

Column: Supp_Table6.xlsx-AL3-Supplementary_Table_S6_PPI_networks_of_22_AMD_risk_genes_of_group_1a
Caption: 0.5” for the minimum required interaction score, and “all interactors of the 1st shell” (**Supplementary Table S6**)  Supplemental data
Genes (5): EMP2 POSTN ERC2 ADGRL3 CDH6

Column: Supp_Table6.xlsx-AL3-Unnamed_1
Caption: 0.5” for the minimum required interaction score, and “all interactors of the 1st shell” (**Supplementary Table S6**)  Supplemental data
Genes (41): LRRN3 CDH3 SLIT3 CDH11 ECM2 CDH13 ADGRA2 BGN CDH12 PPFIA2 CDH5 LRRC8B OMD LRRTM2 CDH7 VASN CDH2 FMOD LPAR1 LRG1 CD180 OGN LUM DCN SLIT2 PODN LGR4 LRRC37A2 FLRT2 FLRT3 CDH1 LRTM1 LRRC4C C3AR1 CHADL LRIG1 ISLR PPFIA4 CDH6 LRFN5 LRIT2

Column: Supp_Table6.xlsx-AL4-Unnamed_1
Caption: 0.5” for the minimum required interaction score, and “all interactors of the 1st shell” (**Supplementary Table S6**)  Supplemental data
Genes (56): KCNQ3 PRXL2A ITGA7 ADRB2 SERPINF1 SULF1 SEMA3C PGF LIF NTRK2 CACNA2D2 ICAM4 KCNJ2 TFF3 CHRD TIMP3 ITGA8 COL6A2 EREG DCN SLIT2 LAMB1 LY86 DIPK2A BMP7 KCNJ14 GPC6 IL6 LAMB2 TF KITLG FGF1 GDF15 SERPINE2 NDNF ANGPT1 PLAT HGF ADAMTS1 IL10 ENPP1 IFNG PROS1 FGF2 KCNJ10 IGF2 ITGA4 IL11 PDGFB PDGFD OSM WNT16 FGF7 CTSV VEGFC CRLF1

Column: Supp_Table6.xlsx-AL6-Supplementary_Table_S6_PPI_networks_of_22_AMD_risk_genes_of_group_1a
Caption: 0.5” for the minimum required interaction score, and “all interactors of the 1st shell” (**Supplementary Table S6**)  Supplemental data
Genes (5): PRRX2 EGFR DPF3 PDGFRA KCNJ2

Column: Supp_Table6.xlsx-AL6-Unnamed_1
Caption: 0.5” for the minimum required interaction score, and “all interactors of the 1st shell” (**Supplementary Table S6**)  Supplemental data
Genes (19): GNGT1 PIK3R3 POGLUT3 PAM EPS8 S100A4 GNB3 GNG7 IGFBP3 UCHL1 H3-3B GNG3 GABBR1 GABBR2 NEUROD1 SHC2 GTPBP6 ERRFI1 ERO1B

Column: Supp_Table2.xlsx-AMD_risk_genes-Supplementary_Table_S2_AMD_risk_genes_and_SysGO_classes
Caption: “Age related macular degeneration” and filtered by “Genetic associations” (412 genes; date: January 2020) (**Supplementary Table S2**)  Supplemental data
Genes (396): TNFRSF10A LRATD2 CHRNA9 MYDGF DCAF12 PKHD1 TTC7B KCNJ2 CETP EXOC5 GOSR2 BTN1A1 ADCY5 SGCD APOE ZNF385D CDC42EP3 SLC30A7 OR4A15 AMIGO2 PTBP2 DENND1A CADM1 JAG1 SEZ6L WHR1 C2CD4A KCNMA1 UMOD CBS TAGAP RTEL1 ERCC6 ELOVL4 NAPRT B4GALT6 HTRA1 IL2RA POU2F1 NCR2 NR5A2 CDKN1A RASA1 PDGFRA NTM UGT2B11 LRRC18 IKZF1 ANTXR2 KIAA0319 TYK2 HS3ST4 CFHR3 HLA-DRA RAD51B ARHGAP21 CD53 PLEKHA1 CNGA3 TMC2 BET1L GRIK1 PTPN22 RGMB CYP19A1 CAMSAP2 LACC1 PPP2R2B FUT6 PHF21A PROM1 COL8A1 KCNC4 KCNQ1 VPS26A EML6 HMCN1 PKN2 CHORDC1 MT-ND6 TNR CGNL1 PCED1B NELFE ZPLD1 SYN3 ACAD10 LHFPL3 TMEM97 GLI2 DUSP14 APOC1 PKNOX2 TSBP1 UQCRFS1 CIITA NOTCH4 DPP6 DOCK3 LARP6 CDH6 LYAR PLA2G6 TRIB2 TOX3 BBS10 BBS9 JARID2 CNTN4 JAZF1 STOX2 FRK CCDC167 LMO4 FGF3 RREB1 HLA-DPA1 LMX1B TRAPPC9 MTNR1B NYNRIN FTCD ERAP1 CMTM7 TBX3 CCSER2 EIF3A SOAT2 CFHR1 MSRB3 GRM5 STXBP6 SEC14L1 MCUB LAMA2 UGT1A10 RUNX3 SLC1A7 CRP CFH KSR2 COL4A3 FBLN5 PRIM1 REST LHCGR LPP FUT2 POU5F1 PBX2 ARHGAP24 WNT3 NRG1 DPT TOMM40 NKX2-3 CNGB3 LRP2 IL12B PGS1 IRF8 MSH5 CRB1 GZMB MPPED2 MANBA ASAP2 FBN2 RAX2 USP25 PREX1 CMKLR1 SLC44A4 PSCA KLF6 NME9 SMAD7 KCTD15 HTR4 ADGRL3 CLIC5 RYR2 PRDM1 MFSD8 RORB WWOX EXOC3L2 GLG1 GRIK4 MYO1D COG5 ARAP1 RAB3GAP1 TAS2R1 ADH1C KCNIP4 HPR RAB30 KCNJ3 ZFHX3 LIPC ANK3 BARD1 PILRA METTL4 SPRY4 PDLIM5 ERCC4 PLXNC1 PDE2A PLCB1 SLC16A8 MBL2 C2 CNN2 KCTD14 WTAP DMAC2 SLC22A11 ZNF469 TGFBR1 GARNL3 NPLOC4 FOXK1 C9orf72 PRMT6 GATA3 CDH13 L3MBTL4 TRAF3 SETD7 LHFPL6 VEGFA MEPE HERC2 HLA-B CTRB2 SLC7A9 TRIM29 MC4R CLPTM1L CCDC38 DTNB ADRB1 FAM13A CADPS2 IL1RAP CD34 LMNTD1 CDK5RAP1 IL22RA2 SELP HLA-DQB1 POSTN BTNL2 LRIG1 SCN5A INHBB LMTK2 CST5 EGFR LIF GLI3 FGD6 NUPR2 ZNF335 CX3CR1 KCNT2 CDH23 PLXDC2 APOB DNAH11 ABCA4 KIRREL3 ALDH1A2 TBX5 TRHDE MBNL1 MGAT1 GSDMA CIMIP1 PCDH9 CD276 RHOD HOMER1 ETS1 APBB1IP HIVEP2 ABHD2 IRX4 CFB SNTB1 MS4A4A TNFRSF11A ABCA1 EFEMP1 TFAP2B MS4A6A TF PDHA2 SALL3 PARP1 AGXT2 TNFSF11 CFHR5 CST3 PSORS1C1 ANKS1A SPTBN1 TLE4 FAM110B PHACTR3 SNX7 ADAMTS9 PRRX2 ITGA6 DPF3 FSCN2 MT-ND5 CFI XPO7 ST8SIA1 WDR7 COL10A1 SCPEP1 CR1L GPR65 CDH22 KIF13A PRKAG2 CDK6 THADA NT5DC1 MARK4 C9 ARMS2 SH3GL2 MICB PRPH2 SLC17A3 HHIP RTF1 GJA1 CEP152 TRPM1 ERC2 CYP4B1 C3 TNFRSF21 NOG IVD HIP1 WDFY4 TNXB TRPM3 EMP2 CARD9 SEC16B NECTIN2 CDT1 B3GLCT CEP85L BAZ1A TSPAN11 TMEM268 SALL1 PZP ATP23 CELSR1 ZBTB38 CXCR5 NMRK2 HERC1 TMCC2 NDUFC2-KCTD14 PLA2G12A RORA SPEF2 ILKAP STAT4 TDRP SKIC2 LDLR SUSD1 DTWD2 BICRA ACKR3 TYR FRMD6 MBP CDC42BPB POC5 WDR12 UBXN4 MCHR2 NAB1

Column: Supp_Table2.xlsx-AMD_risk_genes-Unnamed_2
Caption: “Age related macular degeneration” and filtered by “Genetic associations” (412 genes; date: January 2020) (**Supplementary Table S2**)  Supplemental data
Genes (394): TYR CFHR3 CAMSAP2 EGFR MSH5 ALDH1A2 KCTD14 SPTBN1 WDR7 UMOD MARK4 WTAP CBS ILKAP ADRB1 TRPM3 ATP23 SNX7 PLA2G6 CADM1 SLC44A4 INHBB RAB3GAP1 EFEMP1 MANBA RREB1 FUT2 GSDMA LIPC GLI2 SELP RTF1 DUSP14 RORB CHRNA9 TRAPPC9 GPR65 LARP6 CDC42EP3 FTCD CDH22 GRIK4 FGD6 MC4R CLPTM1L KSR2 SH3GL2 STOX2 RUNX3 EIF3A CDT1 HERC1 CMKLR1 TSPAN11 PDLIM5 KIAA0319 APOE TRPM1 MYO1D RHOD SPEF2 C9orf72 CFB ARHGAP21 TF MSRB3 HMCN1 NELFE RTEL1 GLG1 ARMS2 PDGFRA LIF PHACTR3 PDE2A ERAP1 COL4A3 CFHR1 RYR2 PLXDC2 ERCC4 TAS2R1 BET1L MPPED2 USP25 GATA3 PSORS1C1 FSCN2 EMP2 FUT6 SLC17A3 KCNJ2 PLA2G12A ETS1 SLC22A11 NCR2 PPP2R2B NOG NTM HTRA1 KIRREL3 NOTCH4 BTNL2 SGCD ERC2 PREX1 HLA-DRA PRDM1 XPO7 C2 ABCA4 GRM5 NPLOC4 CNTN4 WDR12 WWOX CNGB3 CDH13 AMIGO2 CEP85L HTR4 HERC2 ZNF335 CETP SETD7 TNR SPRY4 PTPN22 CDKN1A CDC42BPB ZNF469 SCN5A CDH23 CIITA IL1RAP METTL4 PKNOX2 CMTM7 TDRP MT-ND5 CDK5RAP1 TOX3 DNAH11 COL8A1 ADAMTS9 UBXN4 FGF3 FAM13A FOXK1 DTWD2 ACKR3 POU5F1 SYN3 MBL2 DPP6 RASA1 NME9 TNFRSF21 TMEM268 PBX2 MTNR1B RAX2 ZNF385D IRX4 ADH1C TNFSF11 TBX5 PLXNC1 WNT3 HIVEP2 ANTXR2 LRP2 LHFPL6 PRIM1 NT5DC1 ARAP1 POC5 TRAF3 COG5 UGT2B11 KCNQ1 SLC7A9 PCDH9 WDFY4 CCSER2 LRRC18 SNTB1 KCNMA1 CARD9 PLCB1 CNGA3 CFHR5 KLF6 ZPLD1 NRG1 SMAD7 DENND1A TLE4 OR4A15 VPS26A TRIM29 MCHR2 TFAP2B B4GALT6 LHCGR JARID2 SEZ6L ACAD10 POU2F1 KCTD15 CD276 LAMA2 PGS1 EXOC5 BAZ1A CHORDC1 CX3CR1 ST8SIA1 HOMER1 HPR TBX3 ARHGAP24 AGXT2 COL10A1 KCNIP4 STXBP6 RAB30 TNXB CGNL1 NAB1 ITGA6 SKIC2 C2CD4A MT-ND6 CDK6 LYAR CTRB2 APOB B3GLCT MGAT1 TGFBR1 LMX1B HLA-DQB1 CYP4B1 TMC2 NKX2-3 REST GLI3 PKN2 MBP CELSR1 L3MBTL4 SOAT2 CLIC5 KCNJ3 HLA-DPA1 GJA1 VEGFA JAZF1 CD53 DPF3 TRHDE LPP KCNC4 NAPRT GOSR2 IL22RA2 SLC16A8 CDH6 NMRK2 MBNL1 CADPS2 MS4A6A TTC7B TMCC2 MCUB PTBP2 DPT RORA CR1L CRB1 CIMIP1 ANKS1A SALL3 CEP152 SLC1A7 LMNTD1 HHIP PROM1 DTNB STAT4 LDLR ADGRL3 NECTIN2 MICB PSCA RAD51B PRPH2 CYP19A1 ANK3 TRIB2 TNFRSF11A TMEM97 WHR1 EXOC3L2 TSBP1 THADA FRMD6 C9 NR5A2 CST3 ZFHX3 POSTN SUSD1 MS4A4A SEC16B TAGAP FAM110B BICRA ZBTB38 ERCC6 PLEKHA1 DOCK3 PZP TOMM40 HIP1 BTN1A1 FBN2 ABCA1 PRKAG2 CCDC167 SEC14L1 GZMB IL2RA PILRA PKHD1 SCPEP1 LMTK2 SLC30A7 KIF13A LRIG1 BBS10 NYNRIN BBS9 TYK2 SALL1 CCDC38 ABHD2 CFI C3 ASAP2 FRK PRRX2 LRATD2 IRF8 PDHA2 LACC1 PARP1 PRMT6 EML6 ADCY5 CRP MEPE PHF21A JAG1 CST5 LMO4 MFSD8 APBB1IP NUPR2 DMAC2 CD34 DCAF12 HLA-B CXCR5 TNFRSF10A BARD1 PCED1B GRIK1 IL12B CFH UQCRFS1 IKZF1 RGMB MYDGF APOC1 KCNT2 FBLN5 CNN2 ELOVL4 IVD LHFPL3 HS3ST4 GARNL3

Column: Supp_Table5.xlsx-all_307-Supplementary_Table_S5_Gene_expression_and_SysGO_classes_of_groups_1a_1b_2_and_3
Caption: RCC (“RCC specific”) as opposed to those expressed in all tissue types (“tissue generic”) (**Supplementary Table S5**)  Supplemental data
Genes (306): WDR7 WDFY4 EFEMP1 BARD1 ASAP2 GRM5 COL8A1 NYNRIN ERC2 ZNF335 PLCB1 KCNT2 VEGFA C2CD4A CETP KIF13A MYO1D ZFHX3 DUSP14 PCDH9 LYAR COG5 ADAMTS9 GLI3 LDLR DTWD2 PKN2 METTL4 HIVEP2 CX3CR1 CDKN1A ERAP1 SUSD1 HLA-DPA1 CHORDC1 ADCY5 PLXNC1 MT-ND6 CCDC167 HS3ST4 NECTIN2 TNXB SNX7 TOX3 LACC1 ILKAP RORA PRMT6 RGMB PCED1B TSPAN11 TYK2 PREX1 CDC42BPB RHOD APOC1 HIP1 TTC7B ZNF385D NPLOC4 TLE4 ARHGAP24 PRIM1 WHR1 NT5DC1 PKHD1 LIPC DCAF12 NAB1 LHFPL3 CFI RTF1 PGS1 COL10A1 LRRC18 PLXDC2 DPT FOXK1 DPF3 KLF6 RORB APOE CMKLR1 ATP23 GOSR2 PPP2R2B MARK4 NOTCH4 PSORS1C1 FRMD6 CDC42EP3 KCTD15 PARP1 IVD KCNMA1 MBNL1 JARID2 ACAD10 SLC1A7 MYDGF ABHD2 TDRP SEZ6L SKIC2 SNTB1 LRATD2 DNAH11 MT-ND5 CELSR1 TBX3 EIF3A HLA-DQB1 TFAP2B KCNIP4 NELFE CNTN4 ARAP1 IL2RA MICB ZPLD1 FAM110B CAMSAP2 RUNX3 SLC44A4 FUT6 KCNC4 B4GALT6 CD34 LRP2 JAG1 CFB PRDM1 NMRK2 POU2F1 SOAT2 ANTXR2 POC5 WDR12 TRHDE CIITA GPR65 CMTM7 SCPEP1 UBXN4 CLPTM1L ALDH1A2 LMTK2 XPO7 ABCA1 MS4A4A MCUB CGNL1 JAZF1 SALL3 ANKS1A LHFPL6 LMX1B TNFRSF10A ITGA6 ANK3 TMEM97 LARP6 BAZ1A ADRB1 SETD7 KCTD14 PBX2 CDH13 CADPS2 PHACTR3 TRAF3 RAB3GAP1 FBN2 PRKAG2 CD276 GATA3 SEC16B CFH PLEKHA1 AMIGO2 CDK5RAP1 WTAP FGD6 C9orf72 BET1L TRIB2 TMEM268 CDT1 REST SPTBN1 CST3 KCNQ1 SPRY4 FBLN5 ACKR3 NME9 SGCD RREB1 MANBA CDK6 EGFR CD53 LIF TNFRSF11A WWOX TAGAP CARD9 HERC2 KCNJ3 CLIC5 SMAD7 TRAPPC9 EMP2 HTRA1 KIAA0319 CEP152 CNN2 SYN3 IRF8 KCNJ2 LRIG1 GRIK1 HMCN1 DMAC2 HPR PHF21A ETS1 EXOC3L2 C9 ZNF469 ARHGAP21 PZP LPP PKNOX2 KSR2 HLA-B EXOC5 DPP6 STAT4 CYP4B1 L3MBTL4 PILRA TOMM40 TYR LAMA2 PLA2G6 DENND1A CADM1 VPS26A APBB1IP B3GLCT MS4A6A TMCC2 PDLIM5 TNFRSF21 SPEF2 GARNL3 HERC1 FAM13A SH3GL2 UQCRFS1 SCN5A USP25 KIRREL3 ZBTB38 GLG1 NRG1 MFSD8 IL1RAP RAD51B THADA POSTN RAB30 C2 HLA-DRA SELP ADGRL3 TNR SALL1 INHBB TRPM3 MBP RASA1 CBS CDH6 STOX2 EML6 MSRB3 CCSER2 PLA2G12A GJA1 DTNB PRRX2 STXBP6 NAPRT CEP85L GZMB PDGFRA C3 SLC16A8 TF GLI2 IKZF1 PTPN22 MGAT1 TGFBR1

Column: Supp_Table3.xlsx-Sheet1-Unnamed_1
Caption: syndrome,” “Joubert syndrome,” “Alport syndrome,” and “Cockayne syndrome,” each time filtering for “Genetic associations” (**Supplementary Table S3**)  Supplemental data
Genes (235): TMEM67 BBS9 ARL13B ESPN RLBP1 RP1L1 IFT172 SUFU CIB2 PMPCA SDCCAG8 NEK2 IFT140 USH2A SLC38A8 NR2E3 CNGB1 CNGA3 RCBTB1 AHR GNAT1 REEP6 PEX13 TUBB4B PEX14 SLC24A1 GUCA1B COL18A1 MAK PCARE NYX CRB1 TMEM237 CNGB3 RCOR1 PRPF3 ZDHHC24 CCDC28B MERTK PEX6 BBS7 PEX2 ERCC1 PEX10 DHX38 BBS2 B9D2 PRCD GUCY2D BEST1 TRPM1 PHYH FAM161A TTC8 CDH23 BBIP1 IMPDH1 ERCC2 CHM CRX BBS10 GPR179 SCAPER GRM6 PEX1 SPATA7 BIVM-ERCC5 PNPLA6 USH1G ABCA4 PRPF8 PITPNM3 SNRNP200 TTLL5 DRAM2 PEX12 SEMA4A RIMS1 TOPORS CLRN1 GNB3 CEP41 B9D1 WDPCP RAB28 ZNF423 AIPL1 GRK1 CEP120 MKKS ROM1 BBS5 ERCC6 SLC7A14 CEP290 KCNJ13 CFAP410 MKS1 ELOVL4 PCDH15 DHDDS PEX5 POC1B PRPF4 IFT74 HGSNAT RP9 TULP1 INPP5E FSCN2 CA4 IFT27 USH1C ARL3 KIF7 DDX59 RP2 CC2D2A OPN1LW GDF6 RPGRIP1 RBP3 NRL BBS1 HARS1 IQCB1 PIBF1 TCTN2 PROM1 ARL6 C1QTNF5 OFD1 BBS4 ZNF408 TCTN3 COL11A1 RGS9 LCA5 CEP78 CACNA2D4 COL4A5 SLC30A7 KATNIP AGBL5 NMNAT1 PDE6G ERCC8 KLHL7 ADGRV1 IMPG2 RPE65 KCNV2 RPGR PEX11B FLVCR1 TCTN1 TRIM32 TRIM37 TUB CPLANE1 TMEM231 CERKL PEX16 LRAT ALMS1 POMGNT1 KIAA0753 ARHGEF18 CACNA1F EYS RPGRIP1L NPHP1 LRRCC1 VPS13B RP1 VSX2 ABHD12 BBS12 CABP4 ERCC4 PDE6B LZTFL1 SAG MICALL2 OPN1MW CEP104 HK1 RHO WHRN RD3 TMEM138 PRPH2 C2CD3 TMEM216 PDE6C PRPF6 RBP4 CYP4V2 CEP19 LRIT3 KIAA0586 COL4A3 AHI1 PANK2 CFAP418 PRPF31 ARMC9 CLN3 ADAM9 IFT43 PDE6D KIZ COL4A4 TRAPPC3 CSPP1 TMEM107 RAX2 PDZD7 HYLS1 RDH5 ERCC5 IDH3B CNGA1 ARL2BP MYO7A IFT38 GUCA1A ZNF513 RDH12 PDE6A PHF3 CDHR1 RGR PEX26 ERCC3

Column: Supp_Table3.xlsx-Sheet1-Unnamed_3
Caption: syndrome,” “Joubert syndrome,” “Alport syndrome,” and “Cockayne syndrome,” each time filtering for “Genetic associations” (**Supplementary Table S3**)  Supplemental data
Genes (234): COL11A1 RGR POC1B CLN3 ARL2BP RPE65 B9D1 PEX13 SEMA4A KIAA0586 TMEM216 PMPCA TRIM32 HARS1 RP9 IMPG2 AHR PANK2 PCDH15 SNRNP200 ARL13B CERKL ARHGEF18 SCAPER CRB1 OPN1LW IMPDH1 TRIM37 ZNF513 IFT38 COL4A3 ERCC8 CACNA1F CNGA3 ERCC6 IQCB1 DHX38 CACNA2D4 C1QTNF5 TRAPPC3 BBIP1 PRPH2 SLC7A14 CCDC28B RBP3 USH1C ALMS1 ARL6 IFT172 DDX59 ROM1 CABP4 AHI1 TMEM231 CDH23 TUBB4B TOPORS LRRCC1 GRK1 CEP19 BBS5 OPN1MW CSPP1 INPP5E IFT140 DHDDS RDH12 COL4A4 BBS1 CC2D2A RDH5 TCTN1 NPHP1 FSCN2 ERCC1 CHM PRPF3 PIBF1 MKKS PHYH KIAA0753 TCTN3 TULP1 TCTN2 RAX2 HGSNAT PEX11B ERCC3 SAG TMEM67 GDF6 PDE6A HYLS1 KLHL7 BBS12 BBS9 TTLL5 IFT43 LCA5 SLC24A1 CEP120 CEP78 TMEM237 CPLANE1 RCOR1 BBS10 USH2A CDHR1 CNGB1 PEX14 WDPCP HK1 RLBP1 NR2E3 ARL3 ARMC9 MAK PDE6D PEX1 GNAT1 GUCY2D PDE6G KCNV2 PDE6C KATNIP PRPF8 SUFU MKS1 TRPM1 POMGNT1 ADAM9 PDZD7 CEP41 IFT27 CLRN1 MYO7A KIZ LRIT3 SLC30A7 EYS BBS2 CNGA1 ESPN RBP4 VSX2 RIMS1 ERCC4 TTC8 VPS13B PEX12 PEX26 PRPF31 GNB3 MERTK CFAP410 COL18A1 RP1L1 CRX PCARE SDCCAG8 LRAT CA4 PEX16 RCBTB1 BBS7 COL4A5 RAB28 OFD1 PITPNM3 PEX6 USH1G CYP4V2 ERCC2 KIF7 PRPF6 NEK2 PHF3 NYX AIPL1 GRM6 BBS4 IFT74 MICALL2 REEP6 TMEM138 CFAP418 ERCC5 PRCD PEX10 AGBL5 SLC38A8 RPGRIP1L CNGB3 TMEM107 FLVCR1 RP2 RD3 ABCA4 RPGRIP1 CEP290 GUCA1B CIB2 GUCA1A ELOVL4 RHO ZDHHC24 CEP104 NMNAT1 PEX2 PRPF4 GPR179 ABHD12 B9D2 PEX5 RPGR ZNF408 DRAM2 NRL PDE6B RP1 IDH3B SPATA7 ZNF423 TUB RGS9 PROM1 ADGRV1 WHRN C2CD3 PNPLA6 FAM161A LZTFL1 KCNJ13 BEST1
